Paper: PMC6370874
Source: Rummagene, which extracts columns of genes from supplementary tables. Genes are given as human symbols even where the study used another organism, and not in the table's order.

Column: 41389_2019_119_MOESM2_ESM.xlsx-Table_S2-Unnamed_1
Caption: Supplementary Tables
Genes (597): ABI1 ABL1 ABL2 ACKR3 ACSL3 ACVR1 ACVR1B AFDN AFF1 AFF3 AFF4 AKAP9 AKT1 AKT2 AKT3 ALK AMER1 AR ARAF ARFRP1 ARHGAP26 ARHGEF12 ARID1A ARID1B ARID2 ARNT ASPSCR1 ASXL1 ATF1 ATIC ATM ATP1A1 ATP2B3 ATR ATRX AURKA AURKB AXIN1 AXIN2 AXL BAP1 BARD1 BCL10 BCL11A BCL11B BCL2 BCL2L2 BCL3 BCL7A BCL9 BCOR BCORL1 BCR BIRC3 BLM BMPR1A BRAF BRCA1 BRCA2 BRD4 BRIP1 BTG1 BTK BUB1B CACNA1D CALR CAMTA1 CANT1 CARD11 CARS1 CASP8 CBFA2T3 CBFB CBL CBLB CBLC CCDC6 CCN6 CCNB1IP1 CCND1 CCND2 CCND3 CCNE1 CD274 CD74 CD79A CD79B CDH1 CDH11 CDK12 CDK4 CDK6 CDK8 CDKN1A CDKN1B CDKN2C CDX2 CEP43 CEP89 CHCHD7 CHD2 CHD4 CHEK1 CHEK2 CHIC2 CIC CIITA CLIP1 CLP1 CLTC CLTCL1 CNBP CNOT3 CNTRL COL1A1 COL2A1 CREB1 CREB3L1 CREB3L2 CREBBP CRKL CRLF2 CRTC1 CRTC3 CSF1R CSF3R CTCF CTNNA1 CTNNB1 CUL3 CUX1 CXCR4 CYLD DAXX DCTN1 DDB2 DDIT3 DDR2 DDX10 DDX5 DDX6 DEK DICER1 DNAJB1 DNM2 DNMT3A DOT1L EBF1 EGFR EIF3E EIF4A2 ELF4 ELK4 ELL ELN EML4 EMSY EP300 EPHA5 EPHA7 EPHB1 EPS15 ERBB2 ERBB3 ERBB4 ERC1 ERCC2 ERCC3 ERCC4 ERG ERRFI1 ESR1 ETNK1 ETV1 ETV4 ETV5 ETV6 EXT1 EXT2 EZH2 EZR FAM131B FANCA FANCC FANCD2 FANCE FANCF FANCG FANCL FAS FAT1 FAT4 FBXO11 FBXW7 FCRL4 FGF10 FGF14 FGF19 FGF23 FGF4 FGF6 FGFR1 FGFR2 FGFR3 FGFR4 FH FIP1L1 FLCN FLI1 FLT1 FLT3 FLT4 FNBP1 FOXA1 FOXL2 FOXO1 FOXO3 FOXO4 FOXP1 FRS2 FSTL3 FUBP1 FUS GABRA6 GAS7 GATA2 GATA3 GATA4 GID4 GLI1 GMPS GNA13 GNAQ GNAS GOLGA5 GPC3 GPHN GRIN2A GRM3 GSK3B H3-3A H3-3B HERPUD1 HEY1 HGF HIF1A HIP1 HLF HMGA1 HNF1A HNRNPA2B1 HOXA11 HOXA13 HOXA9 HOXC11 HOXC13 HOXD11 HRAS HSP90AB1 IDH1 IDH2 IGF1R IGF2 IKBKB IKBKE IKZF1 IL2 IL21R IL6ST IL7R INHBA INPP4B IRF2 IRF4 IRS2 ITK JAK1 JAK2 JAK3 JAZF1 JUN KAT6A KAT6B KCNJ5 KDM5A KDM5C KDM6A KDR KDSR KEAP1 KIAA1549 KIF5B KIT KLF4 KLF6 KLHL6 KLK2 KMT2A KMT2C KMT2D KNL1 KRAS KTN1 LASP1 LCK LCP1 LEF1 LHFPL6 LIFR LMNA LMO1 LMO2 LPP LRIG3 LRP1B LSM14A LYL1 LYN LZTR1 MAGI2 MALT1 MAML2 MAP2K1 MAP2K2 MAP2K4 MAP3K1 MAP3K13 MAX MCL1 MDM2 MDM4 MECOM MED12 MEF2B MEN1 MET MITF MLF1 MLH1 MLLT1 MLLT10 MLLT11 MLLT3 MLLT6 MN1 MNX1 MPL MRE11 MRTFA MSH2 MSH6 MSN MTCP1 MTOR MUC1 MUTYH MYB MYC MYCL MYD88 MYH11 MYH9 MYO5A MYOD1 NAB2 NACA NCKIPSD NCOA1 NCOA2 NCOA4 NCOR1 NCOR2 NDRG1 NF1 NF2 NFATC2 NFE2L2 NFIB NFKB2 NFKBIA NIN NOTCH1 NOTCH2 NOTCH3 NPM1 NRAS NRG1 NSD1 NSD2 NSD3 NT5C2 NTRK1 NTRK2 NTRK3 NUMA1 NUP214 NUP93 NUP98 NUTM1 OLIG2 OMD P2RY8 PAFAH1B2 PAK3 PALB2 PAX3 PAX5 PAX7 PAX8 PBRM1 PBX1 PCM1 PCSK7 PDCD1LG2 PDE4DIP PDGFB PDGFRA PDGFRB PER1 PHF6 PHOX2B PICALM PIK3C2B PIK3CA PIK3CB PIK3CG PIK3R1 PLAG1 PLCG1 PLCG2 PML PMS1 PMS2 POLD1 POLE POT1 POU2AF1 PPARG PPFIBP1 PPP2R1A PRCC PRDM1 PRDM16 PREX2 PRF1 PRKACA PRKAR1A PRKCI PRKDC PRRX1 PRSS8 PSIP1 PTCH1 PTEN PTPN11 PTPN13 PTPRB PTPRC PTPRK QKI RABEP1 RAC1 RAD21 RAD50 RAD51 RAD51B RAF1 RALGDS RANBP17 RAP1GDS1 RARA RB1 RBM10 RBM15 RECQL4 REL RET RHOA RHOH RMI2 RNF213 RNF43 ROS1 RPL5 RPN1 RPTOR RSPO2 RSPO3 RUNX1 RUNX1T1 SBDS SDC4 SDHA SDHB SDHC SETBP1 SETD2 SF3B1 SH2B3 SH3GL1 SLC34A2 SLC45A3 SLIT2 SMAD2 SMAD3 SMAD4 SMARCA4 SMARCB1 SMARCD1 SMARCE1 SMO SNCAIP SND1 SOCS1 SOX10 SOX2 SOX9 SPEN SPOP SRC SRGAP3 SRSF3 SS18 SS18L1 STAG2 STAT3 STAT5B STAT6 STIL STK11 STRN SUFU SUZ12 SYK TAF15 TAL1 TAL2 TBL1XR1 TBX3 TCEA1 TCF12 TCF3 TCF7L2 TCL1A TENT5C TERT TET1 TET2 TFE3 TFEB TFG TFPT TFRC TGFBR2 THRAP3 TLX1 TLX3 TMPRSS2 TNFAIP3 TNFRSF14 TNFRSF17 TOP1 TOP2A TP53 TPM3 TPM4 TPR TRAF7 TRIM27 TRIM33 TRIP11 TRRAP TSC1 TSC2 TSHR TTL UBR5 USP8 VEGFA VTI1A WAS WIF1 WRN WT1 WWTR1 XPA XPC XPO1 ZBTB16 ZBTB2 ZCCHC8 ZFHX3 ZNF217 ZNF331 ZNF384 ZNF521 ZNF703

Column: 41389_2019_119_MOESM2_ESM.xlsx-Table_S3-Table_S3_Mutation_hotspots_considered_shown_only_for_SNV-bearing_orthologous_cancer_genes_meeting_filtering_criteria; 41389_2019_119_MOESM2_ESM.xlsx-Table_S4-Unnamed_3
Caption: Supplementary Tables
Genes (91): AFDN AKAP9 ARHGEF12 ASXL1 ATM ATR AXIN1 AXIN2 BCL11A BRAF BRCA2 BRD4 CALR CBFB CBLB CCND1 CCND3 CDK12 CDK4 CIITA CLIP1 CLTCL1 CREBBP DEK DNMT3A EPHA7 EPS15 EXT2 FANCC FANCD2 FANCE FANCL FAT1 FAT4 FGFR4 FNBP1 GRM3 HOXA13 HOXC13 HRAS IKBKE IRF4 JAK1 JUN KAT6A KNL1 LIFR LMO2 LRP1B LYL1 MAGI2 MAML2 MDM2 MNX1 MYD88 MYH9 NCOR2 NF1 NIN NOTCH1 NOTCH2 NRG1 NSD1 NUP214 NUP98 PCM1 PDE4DIP PIK3CG PML PRDM1 PRDM16 PTCH1 PTPRC PTPRK RANBP17 RNF213 SETD2 SLC34A2 SLIT2 SNCAIP SOX10 SOX9 STK11 STRN TAL1 TCF7L2 TET2 TNFAIP3 TPR ZCCHC8 ZNF217

Column: 41389_2019_119_MOESM2_ESM.xlsx-Table_S5-Table_S5_Leading_edge_tooth_development_genes_from_GSEA
Caption: Supplementary Tables
Genes (28): AMTN ATP6V0A1 CLDN1 COL12A1 DKK1 DLX3 DLX5 DSP FJX1 FRAS1 FREM2 GAL3ST4 GJA1 GRB10 KLK4 MRC2 NEBL NPNT PAPLN PCDH18 PHEX RND3 SEMA3D SEMA5A SLC20A2 SLC39A8 SOX4 TIMP2

Column: 41389_2019_119_MOESM2_ESM.xlsx-Table_S6-Unnamed_1
Caption: Supplementary Tables
Genes (48): ACTA2 ACTC1 AMTN ANKRD1 BAMBI BLNK C5orf46 CABP7 CEMIP CFAP161 CSDC2 CTHRC1 CYBRD1 DCLK1 DEFB1 DKK1 EDN1 EHF FGFBP1 FILIP1L FMO2 GPX3 HOPX IGFBP3 IGLON5 KRT3 KRT71 KRT76 KRT80 LRATD1 MYH14 NEBL NEXN ODAM PCDH7 PI3 PLXDC2 PRELP PTN S100P SAA1 SLC66A1 SPINK5 SPRR3 TIMP3 TMPRSS11B TMPRSS11D TTC22
